Paper: PMC13796279
Gene lists read by software from the paper's tables and supplementary files (Rummagene). Names were converted to human gene symbols, whatever the organism studied; row order is not kept.

Column: 41537_2026_790_MOESM1_ESM.docx-4-Gene
Genes (8): C4A, NAMPT, PPP1R1B, PPP3CC, SIRT3, SIRT5, SLC2A1, TFAM

Column: 41537_2026_790_MOESM1_ESM.docx-13-Gene
Genes (149): ABCC8, ABL1, ACE, ADRA2A, AGER, AKT3, ALDH1A3, AOX1, ARG2, BAD, BAK1, BCKDHA, BCL2, BCL2L1, BCL2L11, BCL2L2, BMAL1, BMPR1A, BST1, CACNA1D, CACNB4, CASP7, CCL5, CDK2, CDK6, CDKN2B, CHUK, CLOCK, CPLX2, CRY2, CRYL1, CSNK1E, DKK1, DNAJA3, DRD3, DRD4, DRD5, ENPP1, FXR1, GINS3, GNG3, GPR27, GPR68, GPX4, GRIA2, GRID1, HLA-C, HLA-DMA, HLA-DMB, HRAS, IRAK4, ITPR3, JAGN1, KAT6A, KCNJ11, LAMTOR3, MAP1A, MAP2K3, MAP2K4, MAP2K6, MAPK10, MAVS, MLST8, MLXIPL, NADK, NADSYN1, NAMPT, NAPRT, NAXD, NAXE, NDUFC2, NEK4, NFKB2, NLRP3, NMRK1, NNT, NPAS2, NPM1, NR1D2, NT5C, NT5C2, NT5C3A, NUDT12, OGDH, OXCT1, P2RY12, PARP10, PARP14, PARP15, PARP4, PARP6, PAWR, PER2, PHPT1, PIM3, PLA2G6, PLA2R1, PLCB3, PML, PNPT1, PPP3CC, PPP3R1, PRKAA1, PRKAB1, PRKAB2, PRKAG1, PRKAR2A, PRKAR2B, PTK2B, PYCARD, QPRT, RAB11FIP2, RAB11FIP5, RAB3A, RAB3GAP1, RORC, RSL1D1, SIRT1, SIRT2, SIRT3, SIRT4, SIRT5, SIRT6, SLC17A7, SLC25A12, SLC2A1, SMC5, SNAP25, SPP1, STAT1, STX1A, STXBP1, SURF1, SYT2, SYT5, TBX2, TBX3, TH, TLR2, TLR9, TNFRSF1A, TP53, TP63, TWIST1, VAMP2, WNT1, WNT16, ZKSCAN3, ZMPSTE24
